Source: Rummagene, which extracts columns of genes from supplementary tables. Genes are given as human symbols even where the study used another organism, and not in the table's order.

Genes (12): CPE, RUNX1T1, PDZRN4, PTGER3, PTCHD1, MAMDC2, HLF, SPARCL1, RAI2, COL4A6, COX7A1, GLI1
Column: 109_2016_Article_1447.nxml--Unnamed_0
Caption: Next, the combined list of up- and down-regulated genes (FC > **1**)  Genes from the C/EBPβ-clustered intestinal-type gastric cancer genes, showing their regulation in both intestinal-type tumors and C/EBPβ KO stomachs. Down-regulated genes in intestinal-type gastric cancer are up-regulated in the C/EBPβ KO stomach(int. vs. diff.)COL4A6COX7A1Subunit VIIa 1CPEGLI1HLFMAMDC2PDZRN4PTCHD1PTGER3(subtype EP3)RAI2RUNX1T1SPARCL1ZFMP2/FOG2

Paper: PMC5143359
